Paper: PMC7231430
Source: Rummagene, which extracts columns of genes from supplementary tables. Genes are given as human symbols even where the study used another organism, and not in the table's order.

Column: 12906_2020_2943_MOESM2_ESM.docx-0-Gene
Caption: determined in relative quantification units using ACTB gene for normalization. Primers were listed in **Table S1**  Additional file 2: Table S1. The sequences of primers used in quantitative real-time PCR assay
Genes (10): HAS2, MMP13, ACTB, CXCL5, CXCL12, PDCD4, DDIT3, TNC, CXCL6, FBXO32
